Paper: PMC12383932
Gene lists read by software from the paper's tables and supplementary files (Rummagene). Names were converted to human gene symbols, whatever the organism studied; row order is not kept.

Column: biology-14-01067.nxml-Table_1-Genes_Involved_in_GC
Genes (6): COL10A1, COL11A1, COL12A1, COL3A1, COL6A3, COL7A1
